Paper: PMC7229642
Source: Rummagene, which extracts columns of genes from supplementary tables. Genes are given as human symbols even where the study used another organism, and not in the table's order.

Column: v1.xml-Table_1-Gene
Genes (8): SLCO1B1, DPYD, CYP2C19, CYP3A5, UGT1A1, TPMT, CYP2D6, CYP2C9
